Paper: PMC9356554
Gene lists read by software from the paper's tables and supplementary files (Rummagene). Names were converted to human gene symbols, whatever the organism studied; row order is not kept.

Column: MGG3-10-e1997-s001.docx-1-HGNC_gene
Caption: Please refer to the **Supporting Information**  Appendix S1  Click here for additional data file
Genes (61): ABCA4, ADAM9, ADGRV1, AIPL1, ARL6, BBS1, BBS10, BBS12, BBS2, BBS4, BBS5, BBS7, BBS9, BEST1, C1QTNF5, CA4, CABP4, CDH23, CDHR1, CEP290, CERKL, CFH, CHM, CLRN1, CNGA1, CNGA3, CNGB1, CNGB3, CRB1, CRX, DHDDS, DRAM2, EFEMP1, ELOVL4, EYS, FAM161A, FSCN2, FZD4, GNAT1, GNAT2, GNB3, GUCA1A, GUCA1B, LRP5, MKS1, MYO7A, NDP, OTX2, PCARE, PDE6B, PDE6C, PITPNM3, PRPH2, RAX2, RHO, RIMS1, RPGRIP1, SEMA4A, TRIM32, USH1C, WHRN

Column: MGG3-10-e1997-s001.docx-1-HGNC_gene_1
Caption: Please refer to the **Supporting Information**  Appendix S1  Click here for additional data file
Genes (63): ALPK1, CACNA2D4, CYP1B1, GUCY2D, IDH3B, IMPDH1, IMPG2, KCNV2, KLHL7, LCA5, LRAT, LRIT3, LTBP2, MERTK, MKKS, MYOC, NMNAT1, NR2E3, NRL, OAT, OFD1, OPA1, OPN1LW, OPN1MW, OPN1SW, PCDH15, PDE6A, PDE6G, PRCD, PRPF3, PRPF31, PRPF6, PRPF8, RB1, RBP3, RD3, RDH12, RDH5, RGR, RGS9, RLBP1, ROM1, RP1, RP1L1, RP2, RP9, RPE65, RPGR, RS1, SAG, SNRNP200, SPATA7, TEAD1, TEK, TIMP3, TOPORS, TRPM1, TTC8, TULP1, UNC119, USH1G, USH2A, ZNF513
